Paper: PMC8755773
Gene lists read by software from the paper's tables and supplementary files (Rummagene). Names were converted to human gene symbols, whatever the organism studied; row order is not kept.

Column: 41598_2021_Article_4659.nxml--Gene_symbol
Caption: TH-induced DEGs identified in our study have been previously related to QT-interval regulation (Table **1**)  T3-induced DEGs associated with QT-interval regulationABCC1ATP1A1ATP1B1ATP2A2aCACNA2D2CACNB2HCN4aKCNJ5NEDD4LSLMAPSNTA1DNAJB11DRD1HSPA8KDRMKL2MPP2aMYH6aNDRG4NOS1APNPPANPPBaSRLTCEA3
Genes (24): ABCC1, ATP1A1, ATP1B1, ATP2A2, CACNA2D2, CACNB2, DNAJB11, DRD1, HCN4, HSPA8, KCNJ5, KDR, MPP2, MRTFB, MYH6, NDRG4, NEDD4L, NOS1AP, NPPA, NPPB, SLMAP, SNTA1, SRL, TCEA3
